Paper: PMC8252845 (part 56 of 57)
Gene lists read by software from the paper's tables and supplementary files (Rummagene). Names were converted to human gene symbols, whatever the organism studied; row order is not kept.

Column: mmc5.xlsx-TotalGO-Unnamed_1250
Caption: Multimedia component 5
Genes (12): HELLS, SETD2, ETS1, CPEB3, CXCR4, NAV3, E2F5, ABCB9, NUMB, PDGFC, RDX, NAA10

Column: mmc5.xlsx-TotalGO-Unnamed_1251
Caption: Multimedia component 5
Genes (12): MGST2, PRKAR1A, ANP32A, PROS1, NDRG2, TET3, SOCS6, ZFPM2, ACSL1, ITGA6, SOX5, PSMD9

Column: mmc5.xlsx-TotalGO-Unnamed_1252
Caption: Multimedia component 5
Genes (12): KLHL5, CXCR4, GRM4, AKT1, CD44, ATG4B, TBC1D14, MAP3K14, MAP2K7, GPC3, ADAMTS9, PDCD10

Column: mmc5.xlsx-TotalGO-Unnamed_1253
Caption: Multimedia component 5
Genes (12): SLC33A1, ITGA6, CIAPIN1, PTPN9, SLC16A1, CDKN2A, DEFB4B, HPSE, TNF, RAB1A, BCL2, ITGB3

Column: mmc5.xlsx-TotalGO-Unnamed_1254
Caption: Multimedia component 5
Genes (12): LDLR, PTHLH, TCF4, BRCA1, ATG12, CEMIP, TDG, CREB1, IFI27, RELA, TBC1D14, CCN1

Column: mmc5.xlsx-TotalGO-Unnamed_1255
Caption: Multimedia component 5
Genes (12): BRD7, FGFRL1, PIAS3, RAB1A, ONECUT2, SATB1, ZEB2, FURIN, SMAD5, BCL6, COX18, CHEK1

Column: mmc5.xlsx-TotalGO-Unnamed_1256
Caption: Multimedia component 5
Genes (12): HMGA1, TRAF3, DAPK3, RNF183, TCF12, BTK, RASSF8, DMTF1, MTPN, CREB1, EIF4E, GSTP1

Column: mmc5.xlsx-TotalGO-Unnamed_1257
Caption: Multimedia component 5
Genes (12): SP7, CHEK1, RHOA, NPNT, CHD9, PRKCD, CUL5, FOXP1, RXRA, BMAL1, SMAD1, TNFSF11

Column: mmc5.xlsx-TotalGO-Unnamed_1258
Caption: Multimedia component 5
Genes (12): CPEB2, CARD10, GRB10, TCF12, NFAT5, ERBIN, IDH1, NRF1, MUC1, KLF6, PBRM1, GNA13

Column: mmc5.xlsx-TotalGO-Unnamed_1259
Caption: Multimedia component 5
Genes (12): NLK, OTUB1, BCAR1, SLC39A8, POR, MRPS27, PHLPP2, SATB2, BCL2L11, MAGEA2, DYRK1A, NPNT

Column: mmc5.xlsx-TotalGO-Unnamed_1260
Caption: Multimedia component 5
Genes (11): KMT5A, CASR, SHC1, DNAJA4, PICALM, KSR1, SCO2, ACTG1, ABL2, JAK3, IDH1

Column: mmc5.xlsx-TotalGO-Unnamed_1261
Caption: Multimedia component 5
Genes (11): CTNND1, GIT1, IGF2, IRF2, TIA1, BAG1, VSNL1, SRGAP2, MTTP, FKBP5, BCAR1

Column: mmc5.xlsx-TotalGO-Unnamed_1262
Caption: Multimedia component 5
Genes (11): CUL2, JAK3, SLC11A2, CYLD, AIFM3, FBXO8, TFAM, CDKN1A, MYD88, WWC1, RASSF5

Column: mmc5.xlsx-TotalGO-Unnamed_1263
Caption: Multimedia component 5
Genes (11): APOA5, ERN1, FLOT2, DRD1, WWP1, IGF2, MAP3K1, MYO10, ESRRA, YES1, TRAPPC2

Column: mmc5.xlsx-TotalGO-Unnamed_1264
Caption: Multimedia component 5
Genes (11): CYLD, BMPR1B, DND1, UBTD2, RBBP8, PSAP, PIK3R1, TCL1A, TXNIP, CSNK1A1, CDC7

Column: mmc5.xlsx-TotalGO-Unnamed_1265
Caption: Multimedia component 5
Genes (11): RABEP1, ROCK1, FGFR1, BRAP, PDGFC, NCOA1, OTUD7B, ST3GAL1, SMARCD1, PTTG1, TRAPPC2

Column: mmc5.xlsx-TotalGO-Unnamed_1266
Caption: Multimedia component 5
Genes (11): HELLS, CDC7, TBXA2R, ELAVL1, ACSL1, NABP1, NAIP, VIM, RNF43, RUNX3, SPP1

Column: mmc5.xlsx-TotalGO-Unnamed_1267
Caption: Multimedia component 5
Genes (11): RAN, BACH1, PROS1, PAX6, HERC4, PPARA, FGFR1, IKBKE, MAPK9, KLHL5, UBR5

Column: mmc5.xlsx-TotalGO-Unnamed_1268
Caption: Multimedia component 5
Genes (11): ILF3, TNFRSF11A, TBXA2R, SIRPA, SOD2, KIF26B, DEFB4B, CCNE2, GPC3, CDK1, ARFIP1

Column: mmc5.xlsx-TotalGO-Unnamed_1269
Caption: Multimedia component 5
Genes (11): PDE7A, ATG12, CDC42, IER2, MECP2, SOCS4, MYBL1, MAPK9, NR1H4, CIAPIN1, DOCK4

Column: mmc5.xlsx-TotalGO-Unnamed_1270
Caption: Multimedia component 5
Genes (11): IL6, VGLL4, ARFIP1, HSD17B1, LGALS9, CEMIP, COX18, APAF1, HDAC2, SMARCA4, MACC1

Column: mmc5.xlsx-TotalGO-Unnamed_1271
Caption: Multimedia component 5
Genes (11): DNM1L, EIF4E, CXCR6, BRD7, PHF14, NEDD4L, BBC3, MFAP4, MECP2, IKBKB, PAK4

Column: mmc5.xlsx-TotalGO-Unnamed_1272
Caption: Multimedia component 5
Genes (11): HSPA8, SULT1A1, NUMB, FOXO3, ETV1, ZFP36, BRMS1, SMARCA4, SMAD1, DMTF1, MORC3

Column: mmc5.xlsx-TotalGO-Unnamed_1273
Caption: Multimedia component 5
Genes (11): ESR1, SHANK2, MAPK8, PRKCD, ERBIN, CXCR6, CCR6, CKAP5, TSPAN14, TF, NDRG2

Column: mmc5.xlsx-TotalGO-Unnamed_1274
Caption: Multimedia component 5
Genes (11): AKT1, INPP5D, PBRM1, MRPS27, DHFR, MAGEA3, DAPK1, KDM2A, BRMS1, TRPS1, NCOR2

Column: mmc5.xlsx-TotalGO-Unnamed_1275
Caption: Multimedia component 5
Genes (11): CCL5, NFYC, ITGB3, SLC39A8, MCC, ABL2, EMSY, PBX1, POMC, TSPAN14, CXCL12

Column: mmc5.xlsx-TotalGO-Unnamed_1276
Caption: Multimedia component 5
Genes (11): HTR3E, CREBZF, BMP7, RDX, DNAJA4, MTTP, SAPCD2, PPM1K, LDLR, DHFR, NTF3

Column: mmc5.xlsx-TotalGO-Unnamed_1277
Caption: Multimedia component 5
Genes (11): ZNF28, GIT1, ZFPM2, CD8A, ZNF248, WWC1, ELOVL1, NFYC, HRAS, FLI1, ZEB2

Column: mmc5.xlsx-TotalGO-Unnamed_1278
Caption: Multimedia component 5
Genes (11): CPEB1, SLC11A2, KDM3A, NTF3, ATG4B, TRAF6, WWP1, TRIM32, TRAF3, GLI3, IL34

Column: mmc5.xlsx-TotalGO-Unnamed_1279
Caption: Multimedia component 5
Genes (11): SETD2, H2AX, ZNF28, SLC7A6, E2F5, ANAPC16, HPSE, FLOT2, IMPA1, YWHAZ, PIK3R1

Column: mmc5.xlsx-TotalGO-Unnamed_1280
Caption: Multimedia component 5
Genes (11): ST3GAL1, TET3, STIM1, ITGB1, PSAP, SERPINH1, IL34, DET1, HDAC9, RELA, SOX5

Column: mmc5.xlsx-TotalGO-Unnamed_1281
Caption: Multimedia component 5
Genes (11): E2F5, CHD9, CDC27, VSIR, MARCKS, BCL6, CD44, LDHB, NAIP, CXCR4, GDNF

Column: mmc5.xlsx-TotalGO-Unnamed_1282
Caption: Multimedia component 5
Genes (11): NFAT5, CCNJ, CASP8AP2, SMARCD1, ITGA6, JMY, TNF, FYRD1, SOX5, UBR5, BMAL1

Column: mmc5.xlsx-TotalGO-Unnamed_1283
Caption: Multimedia component 5
Genes (11): FAF1, CARD10, SPP1, RAB18, DICER1, TBC1D14, PHLPP2, CD44, CCNE2, CCN1, CISH

Column: mmc5.xlsx-TotalGO-Unnamed_1284
Caption: Multimedia component 5
Genes (11): MYBL1, VEGFA, SATB1, RAB1A, RAB27A, NLK, FGFR2, ACTG1, HERC4, TNF, ZNF611

Column: mmc5.xlsx-TotalGO-Unnamed_1285
Caption: Multimedia component 5
Genes (11): KMT5A, HMGA1, HDAC2, CCN1, STMN1, CDK1, CREB1, HMGA2, SRGAP2, TAX1BP1, YAP1

Column: mmc5.xlsx-TotalGO-Unnamed_1286
Caption: Multimedia component 5
Genes (11): IKBKB, VSNL1, SATB1, HIF1A, SOX6, CHEK1, IFT38, SOCS4, CLTC, RHOA, CDK3

Column: mmc5.xlsx-TotalGO-Unnamed_1287
Caption: Multimedia component 5
Genes (11): FBXO11, GNA13, RASSF5, VEGFC, LGALS9, MARF1, HSPA8, HMGA1, SFRP4, NOVA1, TCF12

Column: mmc5.xlsx-TotalGO-Unnamed_1288
Caption: Multimedia component 5
Genes (11): CDKN1A, SATB2, CKAP5, TBC1D9, RHOA, NCAM1, YES1, CYP19A1, NPNT, SULT1A1, ABCB9

Column: mmc5.xlsx-TotalGO-Unnamed_1289
Caption: Multimedia component 5
Genes (11): PSMD9, IL10, KDM2A, HNF4G, PDLIM5, ESRRA, MAPK8, GNA13, TXNIP, IDH1, SHC1

Column: mmc5.xlsx-TotalGO-Unnamed_1290
Caption: Multimedia component 5
Genes (11): SATB2, ITCH, BCAR1, TRPS1, GRM4, TIA1, OTUD7B, HLA-G, EMSY, DKK3, TCL1A

Column: mmc5.xlsx-TotalGO-Unnamed_1291
Caption: Multimedia component 5
Genes (11): MYD88, CREBZF, EPHA5, SHC1, CARHSP1, NCOA1, RBFOX2, RNF43, CXCL12, JAK3, SLC16A1

Column: mmc5.xlsx-TotalGO-Unnamed_1292
Caption: Multimedia component 5
Genes (11): ERN1, FLI1, MICA, MCM3, IKBKE, PTHLH, IGF2, TIA1, ELAVL1, MPRIP, GATM

Column: mmc5.xlsx-TotalGO-Unnamed_1293
Caption: Multimedia component 5
Genes (10): PPARA, MYD88, CDKN1C, ZNF248, BMPR1B, IER2, THRB, SMAD5, CYLD, TRAF6

Column: mmc5.xlsx-TotalGO-Unnamed_1294
Caption: Multimedia component 5
Genes (10): SOCS2, KIF26B, GLI3, ILK, BDNF, H2AX, TRAPPC2, ERN1, WEE1, DAPK3

Column: mmc5.xlsx-TotalGO-Unnamed_1295
Caption: Multimedia component 5
Genes (11): SP7, YWHAZ, PAK4, TNFAIP3, DNAJB11, BRAP, CDC7, SERPINH1, PDE7A, BMPR1B, ING4

Column: mmc5.xlsx-TotalGO-Unnamed_1296
Caption: Multimedia component 5
Genes (11): BRAP, ZFP36, NABP1, SPRY1, CPEB2, IL6, ITGB1, FGFR1, CDC27, SNAI2, TMEM64

Column: mmc5.xlsx-TotalGO-Unnamed_1297
Caption: Multimedia component 5
Genes (11): OTUB1, SHANK2, IRF9, PTBP3, CCNJ, LDHB, PAX6, PHF14, NABP1, TBC1D2, TBXA2R

Column: mmc5.xlsx-TotalGO-Unnamed_1298
Caption: Multimedia component 5
Genes (11): MAPK9, ZNFX1, RBAK, DICER1, ILF3, PAX6, FOXO3, SCO2, ZNF83, NR4A3, TICAM2

Column: mmc5.xlsx-TotalGO-Unnamed_1299
Caption: Multimedia component 5
Genes (11): CPEB3, ZNF611, ILF3, ARFIP1, DOCK4, PRAP1, MAGEA3, FKBP5, CARD11, TF, JMY

Column: mmc5.xlsx-TotalGO-Unnamed_1300
Caption: Multimedia component 5
Genes (11): DOCK4, HMGA2, PPM1K, DAPK1, NEFL, MECP2, BBC3, CUL2, FAF1, CCNF, EIF4G1

Column: mmc5.xlsx-TotalGO-Unnamed_1301
Caption: Multimedia component 5
Genes (11): ITIH5, SLC2A1, SMARCA4, ETV1, HIF1A, MGST2, ELOVL1, RAB27A, APOA5, MCC, VGLL4

Column: mmc5.xlsx-TotalGO-Unnamed_1302
Caption: Multimedia component 5
Genes (11): MAP3K14, NOVA1, NR1H3, TAX1BP1, ESR1, BBC3, DEK, CXCR6, SAPCD2, DND1, TGFBI

Column: mmc5.xlsx-TotalGO-Unnamed_1303
Caption: Multimedia component 5
Genes (11): CD151, CPEB1, KDM3A, RABEP1, INPP5D, PTPN9, SOX6, SEMA4D, ABCB9, ETV1, BRMS1

Column: mmc5.xlsx-TotalGO-Unnamed_1304
Caption: Multimedia component 5
Genes (11): TSPAN14, ATG9A, PBX1, MARF1, BAP1, ANAPC16, VIM, ESR1, PTK2B, PSMD9, IFI27

Column: mmc5.xlsx-TotalGO-Unnamed_1305
Caption: Multimedia component 5
Genes (11): RAN, IRF7, DHFR, FURIN, STIM1, POLD1, KCMF1, CYP19A1, HOXB3, GRM4, INPP5D

Column: mmc5.xlsx-TotalGO-Unnamed_1306
Caption: Multimedia component 5
Genes (11): PBX1, HRAS, FHIT, MARCKS, BTK, SETD2, MYCBP, SOD2, PKIA, NFYC, SLC16A1

Column: mmc5.xlsx-TotalGO-Unnamed_1307
Caption: Multimedia component 5
Genes (11): DCUN1D2, CASP8AP2, HNF4G, PTHLH, HTR3E, NTF3, ICOSLG, MED13, NR1H4, TRIM32, TET3

Column: mmc5.xlsx-TotalGO-Unnamed_1308
Caption: Multimedia component 5
Genes (11): IMPA1, NAA10, SRCIN1, CXCR4, RAB18, APAF1, CEP83, HRAS, ZNF28, CARHSP1, SMAD5

Column: mmc5.xlsx-TotalGO-Unnamed_1309
Caption: Multimedia component 5
Genes (11): IL34, MUC1, HDAC9, DAPK3, TBC1D14, DNM1L, TRIM32, GATM, SOCS6, VEGFA, ANP32A

Column: mmc5.xlsx-TotalGO-Unnamed_1310
Caption: Multimedia component 5
Genes (10): ADAMTS9, RAB1A, GDNF, THRB, TWF1, PTMS, E2F5, IMPA1, SP7, MAP2K7

Column: mmc5.xlsx-TotalGO-Unnamed_1311
Caption: Multimedia component 5
Genes (10): CDKN2A, BCL2, SOX5, NUMB, CPEB2, HDAC9, ILK, CREB1, VEZT, YAP1

Column: mmc5.xlsx-TotalGO-Unnamed_1312
Caption: Multimedia component 5
Genes (10): GDNF, TCF4, BRCA1, NDRG2, CD44, CHEK1, ING4, CLTC, FGFR2, OTUB1

Column: mmc5.xlsx-TotalGO-Unnamed_1313
Caption: Multimedia component 5
Genes (10): TCF12, STMN1, SNAI2, TNF, FYRD1, UHRF1, ONECUT2, AKT1, FGFRL1, SCO2

Column: mmc5.xlsx-TotalGO-Unnamed_1314
Caption: Multimedia component 5
Genes (10): FKBP5, GSTP1, CISH, CCN1, CDK3, NPNT, MYC, AGTR1, IRF9, ITGB3

Column: mmc5.xlsx-TotalGO-Unnamed_1315
Caption: Multimedia component 5
Genes (10): ADAM9, IDH1, RBAK, CUL2, VEGFC, SATB1, TNFSF11, SFRP4, FGFR2, LDLR

Column: mmc5.xlsx-TotalGO-Unnamed_1316
Caption: Multimedia component 5
Genes (10): CARD11, BCAR1, APOA5, TBC1D9, HMGA1, STMN1, GRB10, NCAM1, ZEB2, GCSAM

Column: mmc5.xlsx-TotalGO-Unnamed_1317
Caption: Multimedia component 5
Genes (10): RHOA, IL10, TRAF3, JAK3, RXRA, DND1, ITCH, DYRK1A, CDK3, CCNF

Column: mmc5.xlsx-TotalGO-Unnamed_1318
Caption: Multimedia component 5
Genes (10): DEK, RABEP1, HLA-G, SLC7A6, KLF6, GNA13, SFRP4, IGF2, KSR1, EPHA5

Column: mmc5.xlsx-TotalGO-Unnamed_1319
Caption: Multimedia component 5
Genes (10): CTNND1, RBFOX2, POR, MCM3, CYLD, CD151, TBC1D9, SATB2, DET1, VIM

Column: mmc5.xlsx-TotalGO-Unnamed_1320
Caption: Multimedia component 5
Genes (9): CHD9, AIFM3, RAN, TRAPPC2, CASR, PTK2B, SHC1, MICA, IL10

Column: mmc5.xlsx-TotalGO-Unnamed_1321
Caption: Multimedia component 5
Genes (10): ABCC1, CROT, IRF7, NFAT5, HLA-G, TIA1, SOD2, CDC7, ROBO1, TNFAIP3

Column: mmc5.xlsx-TotalGO-Unnamed_1322
Caption: Multimedia component 5
Genes (10): NR1H4, FGFR1, SPRY1, RBFOX2, MYCBP, PHLPP2, CDKN1C, MYD88, MAP3K1, BAG1

Column: mmc5.xlsx-TotalGO-Unnamed_1323
Caption: Multimedia component 5
Genes (10): ACTG1, ERN1, RBBP8, MICA, TBC1D2, TBXA2R, TFAM, APAF1, BDNF, MED13

Column: mmc5.xlsx-TotalGO-Unnamed_1324
Caption: Multimedia component 5
Genes (10): BMPR1B, NR4A3, ROCK1, CEP83, DNM1L, MYO10, MAPK9, SRGAP2, CDKN1C, DNAJB11

Column: mmc5.xlsx-TotalGO-Unnamed_1325
Caption: Multimedia component 5
Genes (10): RUNX3, CSNK1A1, TWF1, IFT38, BDNF, NAV3, PCGF2, TICAM2, BRAP, ARFIP1

Column: mmc5.xlsx-TotalGO-Unnamed_1326
Caption: Multimedia component 5
Genes (10): NUMB, NABP1, RASSF5, PDGFC, DNAJB11, BACH1, MECP2, CPEB3, SOCS6, EIF4G1

Column: mmc5.xlsx-TotalGO-Unnamed_1327
Caption: Multimedia component 5
Genes (10): NDRG2, TMEM64, PAX6, YES1, MGST2, SMARCA4, MAP2K7, SIRPA, SLC2A1, ACSL1

Column: mmc5.xlsx-TotalGO-Unnamed_1328
Caption: Multimedia component 5
Genes (10): TGFBI, BRMS1, BCL2, TXNIP, AKT1, PTBP3, MAP3K14, CDC42, FBN2, ILF3

Column: mmc5.xlsx-TotalGO-Unnamed_1329
Caption: Multimedia component 5
Genes (10): DOCK4, TICAM2, SEMA4D, PTPN9, MACC1, DEFB4B, TCF4, ITGB3, OTUD7B, TSPAN14

Column: mmc5.xlsx-TotalGO-Unnamed_1330
Caption: Multimedia component 5
Genes (10): DHFR, MEPE, FGFRL1, NEDD4L, IFI27, INPP4B, RNF43, VGLL4, PRAP1, LDLR

Column: mmc5.xlsx-TotalGO-Unnamed_1331
Caption: Multimedia component 5
Genes (10): EIF4G1, FURIN, NFYC, ZEB2, IKBKE, BAP1, GSTP1, MORC3, EIF4E, BBC3

Column: mmc5.xlsx-TotalGO-Unnamed_1332
Caption: Multimedia component 5
Genes (10): IER2, BTK, SLC2A1, NTF3, CRIP2, ETV1, CCR6, TRAF3, HOXB3, TNFSF11

Column: mmc5.xlsx-TotalGO-Unnamed_1333
Caption: Multimedia component 5
Genes (9): FOXP1, NCOR2, SMAD1, REPIN1, GRB10, ZNF28, TGFBI, ESR1, SLC7A6

Column: mmc5.xlsx-TotalGO-Unnamed_1334
Caption: Multimedia component 5
Genes (10): ERBIN, E2F5, DET1, MUC1, POMC, INPP5D, SEMA4D, PAK4, DYRK1A, FHIT

Column: mmc5.xlsx-TotalGO-Unnamed_1335
Caption: Multimedia component 5
Genes (10): PBX1, MRPS27, ZFP36, KSR1, BAP1, MAGEA2, SOX5, RAB23, RDX, CHD9

Column: mmc5.xlsx-TotalGO-Unnamed_1336
Caption: Multimedia component 5
Genes (9): CXCL2, ZFPM2, CD44, POLD1, HOXB3, ZNF83, DCUN1D2, NFAT5, CTNND1

Column: mmc5.xlsx-TotalGO-Unnamed_1337
Caption: Multimedia component 5
Genes (9): MAGEA3, TNF, AIFM3, ANP32A, FHIT, HTR3E, ATG4B, DDR1, PHLPP2

Column: mmc5.xlsx-TotalGO-Unnamed_1338
Caption: Multimedia component 5
Genes (9): HPSE, PPM1K, CCN1, HRAS, ABCC1, RAB23, ADAMTS9, ABL2, ACTG1

Column: mmc5.xlsx-TotalGO-Unnamed_1339
Caption: Multimedia component 5
Genes (9): WWC1, SRGAP2, TRIM32, CDKN2A, RELA, DCUN1D2, ELOVL1, SATB1, MAP3K1

Column: mmc5.xlsx-TotalGO-Unnamed_1340
Caption: Multimedia component 5
Genes (9): HMGA1, BRCA1, NAA10, IFT38, WWP1, BCL6, IMPA1, NR1H3, RBBP8

Column: mmc5.xlsx-TotalGO-Unnamed_1341
Caption: Multimedia component 5
Genes (9): ROCK1, HDAC9, PIK3R1, CPEB1, RHOA, ANP32A, RASSF8, RASSF5, ONECUT2

Column: mmc5.xlsx-TotalGO-Unnamed_1342
Caption: Multimedia component 5
Genes (9): NAIP, RUNX3, AGTR1, GNA13, ADAMTS9, YES1, ANAPC16, GDNF, BMAL1

Column: mmc5.xlsx-TotalGO-Unnamed_1343
Caption: Multimedia component 5
Genes (9): BACH1, STIM1, UBR5, TXNIP, FYRD1, ADAM9, CARD10, CDKN2A, HECTD2

Column: mmc5.xlsx-TotalGO-Unnamed_1344
Caption: Multimedia component 5
Genes (9): SATB2, BRCA1, MARCKS, NLK, CCNE2, OTUD7B, SIRPA, CISH, RNF183

Column: mmc5.xlsx-TotalGO-Unnamed_1345
Caption: Multimedia component 5
Genes (9): ONECUT2, RNF43, CASP8AP2, FGFR2, GCSAM, CDC42, MYBL1, KMT5A, SHC1

Column: mmc5.xlsx-TotalGO-Unnamed_1346
Caption: Multimedia component 5
Genes (9): HDAC2, IKBKE, RXRA, STMN1, RAB18, AGTR1, MACC1, TIA1, FBXO11

Column: mmc5.xlsx-TotalGO-Unnamed_1347
Caption: Multimedia component 5
Genes (9): NEDD4L, MYD88, IER2, ADAM9, CDKN1A, VEGFA, KLF6, CDK3, IKBKB

Column: mmc5.xlsx-TotalGO-Unnamed_1348
Caption: Multimedia component 5
Genes (8): POR, PTMS, SFRP4, GCSAM, ESRRA, MORC3, HSPA8, ERN1

Column: mmc5.xlsx-TotalGO-Unnamed_1349
Caption: Multimedia component 5
Genes (9): YAP1, PAK4, CASR, WEE1, IL32, CCR6, TBC1D9, TCL1A, RXRA

Column: mmc5.xlsx-TotalGO-Unnamed_1350
Caption: Multimedia component 5
Genes (9): ROBO1, BRAP, KLF6, CKAP5, NCOA1, NCOR2, CLTC, IL10, ZFP36

Column: mmc5.xlsx-TotalGO-Unnamed_1351
Caption: Multimedia component 5
Genes (9): HLA-G, POR, POMC, UHRF1, SHANK2, BAG1, NABP1, ELAVL1, KDM2A

Column: mmc5.xlsx-TotalGO-Unnamed_1352
Caption: Multimedia component 5
Genes (9): TFAM, MYC, RGS5, CASR, PAX6, RDX, ZNF83, PPARA, RBFOX2

Column: mmc5.xlsx-TotalGO-Unnamed_1353
Caption: Multimedia component 5
Genes (9): ZFPM2, VEGFC, MICA, EMSY, KIF26B, MYO10, MAGEA3, ILF3, ROBO1

Column: mmc5.xlsx-TotalGO-Unnamed_1354
Caption: Multimedia component 5
Genes (9): PDE7A, NCAM1, CREBZF, DOCK4, BAG1, PPM1K, CSNK1A1, CDKN1C, ATG4B

Column: mmc5.xlsx-TotalGO-Unnamed_1355
Caption: Multimedia component 5
Genes (9): ELOVL1, TFAM, FLI1, PDGFC, IL6, VGLL4, PDLIM5, BDNF, HPSE

Column: mmc5.xlsx-TotalGO-Unnamed_1356
Caption: Multimedia component 5
Genes (9): TRAF6, FOXO3, BBC3, ACSL1, NR1H3, MYO10, RELA, DNAJB11, ITCH

Column: mmc5.xlsx-TotalGO-Unnamed_1357
Caption: Multimedia component 5
Genes (9): BCL6, H2AX, EPHA5, CPEB1, TF, KLHL5, TMEM64, CSNK1A1, ETV1

Column: mmc5.xlsx-TotalGO-Unnamed_1358
Caption: Multimedia component 5
Genes (9): MCM3, ESR1, FBN2, BMAL1, PTBP3, SERPINH1, DAPK1, PDGFC, ANAPC16

Column: mmc5.xlsx-TotalGO-Unnamed_1359
Caption: Multimedia component 5
Genes (8): CDC27, DEFB4B, MCC, INPP5D, CARD10, STIM1, TICAM2, ACSL1

Column: mmc5.xlsx-TotalGO-Unnamed_1360
Caption: Multimedia component 5
Genes (9): TP53I11, MARCKS, EIF4E, FBN2, TNFAIP3, PRAP1, SAPCD2, NLK, PBX1

Column: mmc5.xlsx-TotalGO-Unnamed_1361
Caption: Multimedia component 5
Genes (9): CD8A, KMT5A, DEFB4B, CRIP2, DICER1, TMED7, CASP8AP2, EIF4G1, SPRY1

Column: mmc5.xlsx-TotalGO-Unnamed_1362
Caption: Multimedia component 5
Genes (9): KDM3A, VSNL1, RAB18, FZD3, SMAD1, POLD1, TBC1D2, SLC2A1, INPP4B

Column: mmc5.xlsx-TotalGO-Unnamed_1363
Caption: Multimedia component 5
Genes (9): FBXO11, EIF4E, NR4A3, ERBIN, ZNF611, HRAS, VEGFA, TGFBI, ATG9A

Column: mmc5.xlsx-TotalGO-Unnamed_1364
Caption: Multimedia component 5
Genes (9): CDKN1A, HMGA2, PTMS, TRIM32, PCGF2, MRPS27, CRIP2, KCMF1, SEMA4D

Column: mmc5.xlsx-TotalGO-Unnamed_1365
Caption: Multimedia component 5
Genes (9): BAP1, IMPA1, HIF1A, CXCL2, CPEB3, YAP1, SMAD1, ESRRA, SETD2

Column: mmc5.xlsx-TotalGO-Unnamed_1366
Caption: Multimedia component 5
Genes (9): NEFL, DDR1, TCL1A, CLTC, HDAC9, NOVA1, ERBIN, TET3, HOXB3

Column: mmc5.xlsx-TotalGO-Unnamed_1367
Caption: Multimedia component 5
Genes (9): NCOA1, CXCR4, FHIT, UHRF1, PSMD9, GDNF, MGST2, MRPS27, ABL2

Column: mmc5.xlsx-TotalGO-Unnamed_1368
Caption: Multimedia component 5
Genes (9): MYC, ELAVL1, CXCL2, ITGA6, GRM4, RAB23, MTTP, MAP3K14, FYRD1

Column: mmc5.xlsx-TotalGO-Unnamed_1369
Caption: Multimedia component 5
Genes (9): DCUN1D2, DDR1, PTPN9, SLC16A1, WWC1, PPARA, RAB1A, VEGFC, CISH

Column: mmc5.xlsx-TotalGO-Unnamed_1370
Caption: Multimedia component 5
Genes (9): IFI27, NCAM1, NAA10, ABL2, PIK3R1, KIF26B, CREB1, VEZT, PTHLH

Column: mmc5.xlsx-TotalGO-Unnamed_1371
Caption: Multimedia component 5
Genes (9): CHEK1, ANP32A, PDE7A, SMAD5, PDLIM5, FGFR2, MTTP, NAIP, FURIN

Column: mmc5.xlsx-TotalGO-Unnamed_1372
Caption: Multimedia component 5
Genes (9): TCF12, ITCH, ADAMTS9, WWC1, IL6, STMN1, ACVR1B, BTK, UBR5

Column: mmc5.xlsx-TotalGO-Unnamed_1373
Caption: Multimedia component 5
Genes (9): WWP1, EPHA5, CCNE2, CDK3, PHF14, TET2, NPNT, CDKN2A, ICOSLG

Column: mmc5.xlsx-TotalGO-Unnamed_1374
Caption: Multimedia component 5
Genes (9): PIK3R1, FOXO3, MCM3, SRCIN1, SFRP4, IDH1, DAPK3, MYBL1, BRCA1

Column: mmc5.xlsx-TotalGO-Unnamed_1375
Caption: Multimedia component 5
Genes (8): TF, FOXP1, BCAR1, HDAC2, TBC1D9, ONECUT2, ZNRF3, NAIP

Column: mmc5.xlsx-TotalGO-Unnamed_1376
Caption: Multimedia component 5
Genes (9): AGTR1, MUC1, TNFAIP3, UBR5, SP7, HLA-G, DAPK1, IKBKB, JAK3

Column: mmc5.xlsx-TotalGO-Unnamed_1377
Caption: Multimedia component 5
Genes (9): MAGEA2, CCNE2, MCC, CPEB2, HSPA8, IGF2, ADAM9, SPRY1, RBFOX2

Column: mmc5.xlsx-TotalGO-Unnamed_1378
Caption: Multimedia component 5
Genes (8): SAPCD2, MYBL1, GCSAM, OTUB1, TBC1D2, MICA, IL32, CYLD

Column: mmc5.xlsx-TotalGO-Unnamed_1379
Caption: Multimedia component 5
Genes (8): RXRA, CKAP5, HDAC2, CD8A, NR4A3, TRAPPC2, SCO2, CROT

Column: mmc5.xlsx-TotalGO-Unnamed_1380
Caption: Multimedia component 5
Genes (8): KDM2A, CUL2, CDKN1C, IKBKB, CDC7, KLF6, KDM3A, PCGF2

Column: mmc5.xlsx-TotalGO-Unnamed_1381
Caption: Multimedia component 5
Genes (8): HSPA8, EMSY, POR, CPEB3, FGFR1, BDNF, APOA5, ATG9A

Column: mmc5.xlsx-TotalGO-Unnamed_1382
Caption: Multimedia component 5
Genes (8): LDHA, NEFL, TBXA2R, KCMF1, DNAJB11, IL32, CASR, ARL15

Column: mmc5.xlsx-TotalGO-Unnamed_1383
Caption: Multimedia component 5
Genes (8): CKAP5, MGST2, TMEM64, MAPK9, DND1, SETD2, ROBO1, CREBZF

Column: mmc5.xlsx-TotalGO-Unnamed_1384
Caption: Multimedia component 5
Genes (8): PTBP3, BAG1, FLI1, RABEP1, MAP3K14, ARFIP1, KDM2A, TET3

Column: mmc5.xlsx-TotalGO-Unnamed_1385
Caption: Multimedia component 5
Genes (8): PTPN9, TRAF6, RGS5, CXCR4, MECP2, BCL7A, TICAM2, TFAM

Column: mmc5.xlsx-TotalGO-Unnamed_1386
Caption: Multimedia component 5
Genes (8): H2AX, MYO10, SMARCA4, EMSY, IFI27, EIF4G1, VIM, ITGA6

Column: mmc5.xlsx-TotalGO-Unnamed_1387
Caption: Multimedia component 5
Genes (8): SLC2A1, CXCR6, CREBZF, FURIN, SERPINH1, TBC1D14, RAN, CSNK1A1

Column: mmc5.xlsx-TotalGO-Unnamed_1388
Caption: Multimedia component 5
Genes (8): PDGFC, FLI1, SOD2, TGFBI, CDC27, BTK, RAB1A, BRMS1

Column: mmc5.xlsx-TotalGO-Unnamed_1389
Caption: Multimedia component 5
Genes (8): NR1H4, DICER1, CREB1, TRAF6, ICOSLG, ACSL1, MEPE, TSPAN14

Column: mmc5.xlsx-TotalGO-Unnamed_1390
Caption: Multimedia component 5
Genes (8): FBN2, BAP1, FZD3, H2AX, DHFR, APAF1, CHEK1, SRCIN1

Column: mmc5.xlsx-TotalGO-Unnamed_1391
Caption: Multimedia component 5
Genes (8): ZNF611, FOXP1, SERPINH1, HOXB3, NFYC, MAP3K12, TCF12, DEFB4B

Column: mmc5.xlsx-TotalGO-Unnamed_1392
Caption: Multimedia component 5
Genes (8): NPNT, HMGA2, DNM1L, REPIN1, MUC1, CDC27, INPP4B, NTF3

Column: mmc5.xlsx-TotalGO-Unnamed_1393
Caption: Multimedia component 5
Genes (8): IDH1, TWF1, EIF4E, MAGEA2, FHIT, ZNF28, HIF1A, TP53I11

Column: mmc5.xlsx-TotalGO-Unnamed_1394
Caption: Multimedia component 5
Genes (7): RAB23, DICER1, NOVA1, CRIP2, MAP3K9, IL34, BCAR1

Column: mmc5.xlsx-TotalGO-Unnamed_1395
Caption: Multimedia component 5
Genes (7): E2F5, FZD3, SMAD1, DCUN1D2, NUMB, ABCB9, JAK3

Column: mmc5.xlsx-TotalGO-Unnamed_1396
Caption: Multimedia component 5
Genes (7): SOX5, ERBIN, ZNF611, PSMD9, IGF2, NDRG2, NAA10

Column: mmc5.xlsx-TotalGO-Unnamed_1397
Caption: Multimedia component 5
Genes (7): AKT1, MRPS27, SLC16A1, HMGA2, ANP32A, CD44, CYLD

Column: mmc5.xlsx-TotalGO-Unnamed_1398
Caption: Multimedia component 5
Genes (7): ITGB3, CXCL2, HIF1A, TNF, PTHLH, TRAPPC2, ADAMTS9

Column: mmc5.xlsx-TotalGO-Unnamed_1399
Caption: Multimedia component 5
Genes (7): CDC7, CCN1, DDR1, CDKN2A, NOVA1, SMAD5, LDLR

Column: mmc5.xlsx-TotalGO-Unnamed_1400
Caption: Multimedia component 5
Genes (7): ABL2, ACVR1B, ZEB2, PSMD9, FGFR1, SATB1, BRCA1

Column: mmc5.xlsx-TotalGO-Unnamed_1401
Caption: Multimedia component 5
Genes (7): GRM4, ONECUT2, HMGA1, MTTP, TRAF3, TBXA2R, TET2

Column: mmc5.xlsx-TotalGO-Unnamed_1402
Caption: Multimedia component 5
Genes (7): DET1, AGTR1, WWC1, DAPK3, SLC16A1, RHOA, MAPK9

Column: mmc5.xlsx-TotalGO-Unnamed_1403
Caption: Multimedia component 5
Genes (7): CHD9, GNA13, WWP1, RNF183, ARFIP1, PTHLH, ZNRF3

Column: mmc5.xlsx-TotalGO-Unnamed_1404
Caption: Multimedia component 5
Genes (7): MECP2, SP7, SMAD5, PIK3R1, NFAT5, HECTD2, GCSAM

Column: mmc5.xlsx-TotalGO-Unnamed_1405
Caption: Multimedia component 5
Genes (7): CPEB2, NAIP, ACVR1B, SATB2, SMARCA4, RXRA, PHLPP2

Column: mmc5.xlsx-TotalGO-Unnamed_1406
Caption: Multimedia component 5
Genes (7): OTUB1, KLF6, CXCR6, TET2, SHC1, ACTG1, UBR5

Column: mmc5.xlsx-TotalGO-Unnamed_1407
Caption: Multimedia component 5
Genes (7): SRGAP2, SCO2, DAPK3, CCNE2, POR, BRMS1, TIA1

Column: mmc5.xlsx-TotalGO-Unnamed_1408
Caption: Multimedia component 5
Genes (7): FKBP5, CASR, RASSF5, TSPAN14, MYBL1, MYD88, ZNRF3

Column: mmc5.xlsx-TotalGO-Unnamed_1409
Caption: Multimedia component 5
Genes (7): HDAC2, YES1, ERN1, ROBO1, SP7, DHFR, CUL2

Column: mmc5.xlsx-TotalGO-Unnamed_1410
Caption: Multimedia component 5
Genes (7): NFYC, BMPR1B, TXNIP, APOA5, CPEB2, IKBKB, BAG1

Column: mmc5.xlsx-TotalGO-Unnamed_1411
Caption: Multimedia component 5
Genes (7): NTF3, HSPA8, OTUD7B, TFAM, LDHA, WEE1, OTUB1

Column: mmc5.xlsx-TotalGO-Unnamed_1412
Caption: Multimedia component 5
Genes (7): ZNF28, SCO2, IL32, RNF43, DND1, MYO10, BRAP

Column: mmc5.xlsx-TotalGO-Unnamed_1413
Caption: Multimedia component 5
Genes (7): CUL2, E2F5, CSNK1A1, RABEP1, NABP1, IKBKE, CKAP5

Column: mmc5.xlsx-TotalGO-Unnamed_1414
Caption: Multimedia component 5
Genes (7): APOA5, KDM2A, VIM, TNFRSF11A, PDGFC, PAX6, SOX5

Column: mmc5.xlsx-TotalGO-Unnamed_1415
Caption: Multimedia component 5
Genes (7): RGS5, ACSL1, RAN, CD44, LDHA, IER2, ILF3

Column: mmc5.xlsx-TotalGO-Unnamed_1416
Caption: Multimedia component 5
Genes (6): DOCK4, TNF, EMSY, DND1, KLHL5, SOD2

Column: mmc5.xlsx-TotalGO-Unnamed_1417
Caption: Multimedia component 5
Genes (7): CCN1, CREBZF, DEFB4B, RABEP1, PAK4, NR1H4, VGLL4

Column: mmc5.xlsx-TotalGO-Unnamed_1418
Caption: Multimedia component 5
Genes (7): FLI1, ZFP36, SATB1, ATG12, APAF1, BCL7A, BBC3

Column: mmc5.xlsx-TotalGO-Unnamed_1419
Caption: Multimedia component 5
Genes (7): SHANK2, MAP3K12, TRAF6, HMGA1, ETV1, VIM, COX18

Column: mmc5.xlsx-TotalGO-Unnamed_1420
Caption: Multimedia component 5
Genes (7): ZNF83, RHOA, DNM1L, H2AX, INPP4B, ESR1, RAN

Column: mmc5.xlsx-TotalGO-Unnamed_1421
Caption: Multimedia component 5
Genes (7): INPP5D, TWF1, MAGEA3, SOD2, SERPINH1, EIF4E, GNA13

Column: mmc5.xlsx-TotalGO-Unnamed_1422
Caption: Multimedia component 5
Genes (7): PBX1, NR1H4, CRIP2, CCL5, CDC27, HECTD2, MAP3K9

Column: mmc5.xlsx-TotalGO-Unnamed_1423
Caption: Multimedia component 5
Genes (7): NUMB, APAF1, TP53I11, NR1H3, SMAD1, SATB2, POLD1

Column: mmc5.xlsx-TotalGO-Unnamed_1424
Caption: Multimedia component 5
Genes (7): MAP3K12, HTR3E, AKT1, ERBIN, DICER1, CPEB1, SHC1

Column: mmc5.xlsx-TotalGO-Unnamed_1425
Caption: Multimedia component 5
Genes (7): ITGB3, CASP8AP2, FZD3, DNM1L, MRPS27, TIA1, THSD7A

Column: mmc5.xlsx-TotalGO-Unnamed_1426
Caption: Multimedia component 5
Genes (7): GREM1, MYD88, ABL2, ZNF611, LDLR, HRAS, TWF1

Column: mmc5.xlsx-TotalGO-Unnamed_1427
Caption: Multimedia component 5
Genes (7): HMGA2, ERN1, MAP3K9, MTTP, ZEB2, TRIM32, RAB18

Column: mmc5.xlsx-TotalGO-Unnamed_1428
Caption: Multimedia component 5
Genes (7): NUMB, IMPA1, TRAF3, VEGFA, BMPR1B, HIF1A, WWC1

Column: mmc5.xlsx-TotalGO-Unnamed_1429
Caption: Multimedia component 5
Genes (7): YAP1, WWP1, WEE1, NDRG2, DET1, HDAC9, NOVA1

Column: mmc5.xlsx-TotalGO-Unnamed_1430
Caption: Multimedia component 5
Genes (7): GDNF, BRAP, PSMD9, PIK3R1, CHD9, CLTC, AKT1

Column: mmc5.xlsx-TotalGO-Unnamed_1431
Caption: Multimedia component 5
Genes (7): FYRD1, GRM4, NABP1, UHRF1, NFAT5, ITGB3, ST3GAL1

Column: mmc5.xlsx-TotalGO-Unnamed_1432
Caption: Multimedia component 5
Genes (7): CISH, LDLR, MYC, SLC16A1, PHLPP2, PAX6, NAIP

Column: mmc5.xlsx-TotalGO-Unnamed_1433
Caption: Multimedia component 5
Genes (7): ZEB2, VEGFC, UBR5, ILF3, FGFR2, ACTG1, PTHLH

Column: mmc5.xlsx-TotalGO-Unnamed_1434
Caption: Multimedia component 5
Genes (7): DOCK4, SRGAP2, STMN1, CCNE2, SMAD5, NCAM1, TRAF3

Column: mmc5.xlsx-TotalGO-Unnamed_1435
Caption: Multimedia component 5
Genes (7): DET1, PDLIM5, VGLL4, RASSF5, ACVR1B, CDK3, MYBL1

Column: mmc5.xlsx-TotalGO-Unnamed_1436
Caption: Multimedia component 5
Genes (7): TET2, YES1, SFRP4, CHD9, ITCH, HDAC2, BBC3

Column: mmc5.xlsx-TotalGO-Unnamed_1437
Caption: Multimedia component 5
Genes (7): IKBKB, FAM135A, TXNIP, NFAT5, DAPK3, EPHA5, ETV1

Column: mmc5.xlsx-TotalGO-Unnamed_1438
Caption: Multimedia component 5
Genes (6): PHLPP2, ESR1, ZNRF3, HSPA8, OTUD7B, IL10

Column: mmc5.xlsx-TotalGO-Unnamed_1439
Caption: Multimedia component 5
Genes (7): SOCS2, IL32, ACTG1, SP7, RNF43, HLA-G, INPP5D

Column: mmc5.xlsx-TotalGO-Unnamed_1440
Caption: Multimedia component 5
Genes (7): PBX1, IKBKE, TNFAIP3, CKAP5, SRGAP2, RBFOX2, CPEB2

Column: mmc5.xlsx-TotalGO-Unnamed_1441
Caption: Multimedia component 5
Genes (7): MICA, RASSF5, TMED7, KDM2A, TNFRSF11A, SPRY1, OTUB1

Column: mmc5.xlsx-TotalGO-Unnamed_1442
Caption: Multimedia component 5
Genes (7): YES1, POLD1, CROT, TBC1D2, IER2, RGS5, SCO2

Column: mmc5.xlsx-TotalGO-Unnamed_1443
Caption: Multimedia component 5
Genes (7): CDKN1C, NR4A3, TXNIP, HTR3E, CUL2, HSD17B1, EMSY

Column: mmc5.xlsx-TotalGO-Unnamed_1444
Caption: Multimedia component 5
Genes (6): APOA5, ARL15, THSD7A, BDNF, PCGF2, OTUD7B

Column: mmc5.xlsx-TotalGO-Unnamed_1445
Caption: Multimedia component 5
Genes (7): HRAS, RNF43, PAK4, LDHA, CREBZF, CPEB3, DNAJB11

Column: mmc5.xlsx-TotalGO-Unnamed_1446
Caption: Multimedia component 5
Genes (7): FLI1, TMEM64, TRIM32, NEFL, IKBKE, DND1, ZFP36

Column: mmc5.xlsx-TotalGO-Unnamed_1447
Caption: Multimedia component 5
Genes (7): TRAF6, MAP3K14, RABEP1, TNFRSF11A, PTBP3, IMPA1, SHANK2
